Gene lists read by software from the paper's tables and supplementary files (Rummagene). Names were converted to human gene symbols, whatever the organism studied; row order is not kept.

Genes (9): IL10 IL5 IL7 CCL2 IL6 IL4 IL17A IL2 IL13
Column: dddt-14-3325.nxml--Cytokine_pg_mL
Caption: Milliplex assay kit revealed either no effects of the obese diabetic state or treatment (**Table 2**)  Effect of Genistein on the Levels of Plasma Cytokines of ob/ob MiceLIXIL-1aKC (CXCL1)MCP-1IL-2IL-4IL-5IL-6IL-7IL-10IL-12 (p70)IL-13IL-17IL-1BGM-CSFMIP-2TNFα

Paper: PMC7443039
